Paper: PMC4395145
Source: Rummagene, which extracts columns of genes from supplementary tables. Genes are given as human symbols even where the study used another organism, and not in the table's order.

Column: pone.0124339.s002.xlsx-Sheet1-S2_Table_Correlation_analysis_matrix
Caption: The relevance of each parameter was obtained from the 36x36 correlation matrix (**S2 Table**)  Correlation analysis matrix.For the 71 participants of the VitDmet study correlation analysis was performed between mRNA expression of the VDR genes introduced in this study as well as that of previously reported VDR target genes and of vitamin D3-triggered physiological parameters, i.e. the sub-matrix underlayed in gray represents already published data [25]. The results are indicated as square root of r2 values. The data shown in Fig 1 and S2 Fig are shaded in red. The network (Fig 2) displays correlations with r > 0.3 (shaded in green).(XLSX)  Click here for additional data file
Genes (27): CD14, SLC37A2, IL6, TNFRSF1B, PTH, TREM1, NINJ1, DUSP10, THBD, CD274, CXCL8, ADIPOQ, FBP1, ASAP2, LPGAT1, LRRC25, G0S2, STS, MTG1, CD38, TMEM37, FUCA1, CAMP, ITGAM, BCL6, LRRC8A, NRIP1
